Source: Rummagene, which extracts columns of genes from supplementary tables. Genes are given as human symbols even where the study used another organism, and not in the table's order.

Genes (217): ABCA10, ABCA8, ABCA9, ACKR1, ACTG2, ADCYAP1, ADGRF5, ADGRL4, AGRP, AKR1C1, ALDH1B1, ANGPTL5, APOC1, ASGR2, BEX3, BMX, BTNL9, C11orf96, C1QTNF3, C7, CA4, CAPG, CASQ2, CAVIN1, CAVIN3, CCL3L1, CCL3L3, CD1C, CD2, CD300E, CD3D, CD3G, CD6, CD69, CD8A, CFP, CHI3L2, CILP, CLEC10A, CLEC2D, CNN1, COL12A1, COXFA4L2, CP, CPA3, CPAMD8, CPB2, CRTAC1, CRYBG1, CSF2RA, CSRP1, CTSW, CXCL17, CXCL5, CXCR4, DCLK1, DEFB1, DIPK2B, DKK2, DMBT1, DNAJB1, DUSP2, DUSP4, EBI3, EDN1, EFHD1, ELF3, ENAH, F13A1, F2RL3, FAM110D, FAP, FBLN1, FCER1A, FCN1, FCN3, FGFBP2, FGG, FHL5, FNDC1, FOLR1, FOLR3, FOXA2, FRZB, FXYD3, FYB1, GALNT15, GAP43, GJA5, GKN2, GLDN, GNLY, GPR171, GPR34, GPX1, GUCY1A1, GZMA, GZMB, GZMK, HAS1, HDC, HES4, HLA-DMB, HLA-DPA1, HLA-DPB1, HLA-DQA1, HLA-DQA2, HLA-DQB1, HLA-DRA, HLA-DRB5, HSD11B1, HSP90AA1, HSPA1B, HTRA3, ID4, IDO1, IFNG, IGFBP3, IGSF10, IL1R2, IL33R, IL7R, IRAG1, ITGA8, KCNA5, KLRD1, KLRF1, KRT14, KRT19, LAMA2, LCN6, LGALS2, LHFPL6, LILRA1, LILRA5, LTBP2, LYVE1, MARCO, MCEMP1, MCUB, MFAP5, MME, MMRN1, MRC1, MS4A2, MXRA5, MYOCD, NKG7, NOTCH3, NTRK2, OAF, OGA, OTOA, P2RY13, PGC, PI16, PIGR, PKP2, PLA2G4F, PLVAP, PMAIP1, POSTN, PPP1R14A, PRF1, PRX, PTP4A3, PTPRB, PTPRS, RBP4, RCAN2, RERGL, RGCC, RGS16, RGS5, RHEX, RNASE2, ROS1, S100A12, S100A8, S100A9, SCGB1A1, SCGB3A1, SCO2, SDS, SELE, SELENOM, SELENOW, SELP, SGCG, SLAMF8, SLC18A2, SLC1A3, SLC34A2, SLC6A14, SLC6A4, SLC7A5, SOCS1, SORBS2, SPP1, STAB1, TAGLN, TENT5C, TIMP1, TLNRD1, TM4SF18, TMIGD2, TNC, TPSAB1, TPSB2, TPSD1, TRAF3IP3, TREM2, TWIST2, TXK, VIPR1, WFDC2, ZFP36L2
Column: pone.0332817.s008.xlsx-Supplementary_Table_S3-gene

Paper: PMC12449029
